Source: Rummagene, which extracts columns of genes from supplementary tables. Genes are given as human symbols even where the study used another organism, and not in the table's order.

Genes (405): PLAUR, LTBP1, TMSB15B, SEMA3D, F2R, UCN, GNRH1, FGA, AR, IL38, VEGFA, CCL11, TGFB1, PLCG2, IL12RB1, TSHR, CCL4L2, VGF, PTGDR, SLC11A1, MMP9, CD3D, CKLF, PPBP, ICAM1, CCL20, HTN3, SOCS3, FCER1G, IL31RA, IFI30, TMSB10, IL1A, FGF10, APLN, TYROBP, EDN3, HFE, FABP12, BIRC5, IL21R, FGF14, IL2RA, TUBB3, ELANE, TINAGL1, TNC, MAP3K8, LEAP2, RAC2, CCR3, NRG3, SEMA5B, CETP, ZC3HAV1L, MC1R, NMB, TNFSF18, SSTR2, SEMA6D, NPY, CD247, BTC, SLURP1, HLA-A, TCHHL1, LCN2, DLL4, CSF3R, CLCF1, STAT1, CXCL13, DKK1, EGFR, LTBP2, KLRD1, SH2D1B, CD28, AQP9, VIP, ADIPOQ, PLXNA1, SEMA3C, HNF4A, CCL14, ISG15, RBP1, KLRC2, AVPR1A, FLT1, LGR5, APLNR, QRFP, SSTR1, EPOR, PROC, IL17D, HSPA1A, ANGPTL3, NR2E1, PCSK1, OGN, CORT, CBLB, UTS2, OPRL1, ANGPTL6, SEMA3E, OASL, HLA-F, HLA-G, IL1B, TNFRSF10B, LAT, RETNLB, STC2, UCN2, TNFRSF1B, PRF1, LIF, TMSB4Y, RXFP3, SPP1, CCR8, TAP1, PLXNC1, CSF2, HLA-B, FCN2, PAK2, RELB, FGFR4, CCL25, BLNK, SFTPA2, CMTM2, NR3C2, APOBEC3G, PMCH, NRG2, KLRK1, CARD11, TAFA4, SEMA7A, GNLY, PIK3R5, XCL2, MUC4, TNFRSF9, S100P, PROK2, PLCG1, INHBE, RAC3, IL24, CD86, GDF7, IL11, TNFSF4, SORT1, MSR1, ACVR1C, XCL1, CLEC11A, SH2D1A, IFNE, PSMD2, RORC, PGLYRP2, CCL7, SLPI, CYSLTR2, CCR5, ANGPTL5, FAM3B, PROCR, TNFSF11, MIF, DUOX1, BID, HCK, PLAU, EBI3, BMP1, HAMP, GAL, ANGPTL1, APOBEC3F, TLR2, ANGPTL7, CCL5, PDGFRB, VAV2, PLA2G2A, IFITM1, SOCS1, CXCR5, PDK1, FIGNL2, ESRRG, JAG1, INHA, AKT3, HTR3B, TNFAIP3, GDF11, VAV3, RAET1G, JAG2, OBP2B, PIK3CD, PDIA2, CGB8, CMA1, ZAP70, ARTN, TYMP, LCP2, MPO, FOS, ESR2, NRG1, MAPT, HTR3E, NR5A1, NCR1, TNFSF13B, LEPR, DUOX2, PLXND1, ICOS, CNTFR, CD70, BTK, TNFRSF8, IL33, GDF6, FAM3D, CXCR3, OXT, TMSB15A, LOC102724971, TGFB3, MICB, IFNK, ITGAV, ULBP1, GZMB, SDC3, S100A14, CSPG5, GAST, GREM1, ULBP2, NFKBIE, LTB, HLA-DOB, CMTM1, AGER, VTN, RXFP1, LCN6, FGF5, MET, IFNG, TAP2, ADM, GRAP2, CGB5, TLR3, TAPBP, KNG1, CTLA4, LCK, PDGFA, FASLG, TMPRSS6, MLNR, S100A5, CXCR4, CDK4, PNOC, GDF10, TNFRSF25, RIGI, NCR3, NDRG1, AHNAK, SPINK5, TEC, INHBA, FPR2, CXCL17, CXCL14, NCOR2, CCR10, LHB, GREM2, HCST, ABCC4, TNFRSF11A, BST2, OLR1, CXCL10, IL27RA, CXCL12, TNFRSF10C, BMP3, PTHLH, LILRB3, SEMA4F, OBP2A, CLDN4, IGL, IL32, CXCL5, EDNRA, CYSLTR1, CCL3, PPARG, IL22, TACR1, TNFRSF17, REG1A, NR4A1, CMTM7, FGF8, LCN10, INHBB, VIPR2, TNFRSF4, IL2RG, LHCGR, PGLYRP1, TFR2, S100A8, IRF7, CD320, EIF2AK2, MCHR1, CD72, PLXNA3, MMP12, CHIT1, FGF19, ITGAL, TFRC, LTF, S100A9, CACYBP, PSMD3, HLA-C, NGF, TNFRSF18, CD79A, CCL3L1, HLA-DQA1, CD1B, IL7R, IL12A, APOD, CCL23, IFIH1, CD19, RBP5, CRLF2, AMH, LCN12, CGB7, RNASE2, LTA, CXCL9, EPO, FCGR3A, GIP, TNFRSF12A, CMTM3, PI15, IL17F, CCRL2, PDCD1, PGF, AGRP, IL1RN, ADAR, FCGR3B, MICA, PRKCG, RAET1E, CXCL11, IL22RA2, PDGFB, PAEP, NOX4, RSAD2, PLXNB3, ITGB2, IRF9, OSM, APOBEC3H, HLA-DQB1, BMP8A, NLRX1, ESM1, MSTN
Column: Table4.XLSX-Sheet1-Supplementary_Table_4_Differential_expressed_IRGs
Caption: Click here for additional data file

Paper: PMC9333188
